Paper: PMC9020135 (part 2 of 2)
Gene lists read by software from the paper's tables and supplementary files (Rummagene). Names were converted to human gene symbols, whatever the organism studied; row order is not kept.

Column: mmc4.xlsx-Supplemental_Table_4-Unnamed_1
Caption: Supplemental Table S4
Genes (76): YWHAE, SV2B, FADD, ADIPOR2, CSNK1E, GNPTAB, CSNK1D, RIPK1, PTPN13, TNFRSF12A, PARVG, WWTR1, PPP2R2A, TLR3, TP53I3, CDH3, ACTG1, CCNL2, CREB3L2, CREBBP, MAP2K1, PPP4C, HSPA1B, ATP1A4, SHC1, MED16, IL27RA, FGFR1, PPP2R5A, STAM, SDSL, MED1, IDUA, NR4A1, PLCB3, FZD6, FZD5, LMNA, DIAPH1, RAP1GAP, TJP2, MUTYH, AP1S1, ITPR1, RAB14, IRF3, PTPRF, ICAM2, RFC4, ACACB, CTNNA1, PRICKLE1, RAB13, TEAD1, CALM1, CXCL16, POLR3B, SREBF1, HMGCR, EPB41L1, DDX5, FLT1, SKP2, RPA1, CLDN11, AXIN1, ARRB2, RAD51C, MED12L, PAPSS2, PLCD1, ALDOA, GUCY1A2, HSPB1, ERBB2, STEAP3

Column: mmc5.xlsx-Supplemental_Table_5-Unnamed_1
Caption: Supplemental Table S5
Genes (10): ALDOA, PPP2R2A, RAB14, FADD, FLT1, FGFR1, CXCL16, HSPB1, PLCB3, RPA1

Column: mmc3.xlsx-Supplemental_Table_3-Unnamed_1
Caption: Supplemental Table S3
Genes (1054): AKAP9, BMPR1B, FKBP10, PACS2, TMED7-TICAM2, RNF144B, CCZ1B, KCNJ3, RBM46, PHACTR3, HDGF, SLC60A2, KIF26B, MON2, PSMG4, SLC35A3, CHRDL1, GPC5, VRK1, THOP1, PLCB3, RILPL1, FZD6, PTPRF, DAAM2, FBXO3, PCNX4, RABEP1, ARPC5L, SGCD, ADAMTSL4, MEIOSIN, RACK1, PPP1R2, ARFIP2, SUN2, CEBPG, CKAP2L, AFF1, SRRM3, FIGNL1, VASH1, PAAF1, ATP1B1, ARRB2, PHF8, SOBP, CALM1, CTNNB1, CSNK1D, HUWE1, HAAO, RNFT2, FZD10, FBXL4, SNRPD3, OPRD1, PAX5, TBC1D2, IQGAP2, GIGYF2, NDUFAF2, KDM1A, SIRT5, ADAM22, APBB1, BTBD7, SYT1, ADO, CSNK1E, TP53I3, CNTROB, UCK2, ITGB5, UBN2, CEP55, FAM227A, EPS15, CYTH2, AP2A2, CDC34, SPCS2, ZFP82, MLPH, POC1B, FLAD1, TRAF1, OSBPL8, VTCN1, PIDD1, ADAMTS4, TRMT6, PRICKLE1, PKP4, IL32, PYGO2, NUAK1, HAT1, SLC10A3, ZBTB45, PHACTR1, CEP76, RO60, RAP1GAP, ANKRD1, C3orf70, OGT, RAD23B, JMJD6, NEU3, RAD51B, TCHP, GGA1, NAF1, MRPS7, RPP30, RCN2, FBLN7, TRIM38, IFIT5, DNAJB13, CEMIP2, RPS10, DGKI, FHL2, GABRP, SCMH1, EEF1A2, RAB25, AKR1B1, UBAP2L, WDR59, PLEKHA6, TNRC18, SLC35F3, RABL6, SUZ12, TSPAN11, UBE2E2, PRRX1, NKIRAS1, CAP1, RCOR3, NHERF1, SDSL, COMMD6, RIC8B, BCL2L2, PRIM2, DHRSX, PDLIM7, MCMBP, SHISA3, ALOX5, STAC2, NQO2, ACACB, WWTR1, PTPRT, STRN, MINDY2, DNM1, SHANK2, CXCL16, FGFR1, ERRFI1, PPP3CA, EPRS1, CANX, TERF1, FAF1, LPGAT1, ZKSCAN7, CCDC85C, IDUA, ARHGAP32, HSPA1B, MPHOSPH9, URI1, DZIP1, MRTFB, NOXA1, SRGAP2, ZMYM4, GALE, AP1S1, PIN4, SULF1, TNK2, RASL12, MAP2K1, KCNAB1, GABRR2, CEP250, CLDN11, SENP5, INPP5K, KLHL22, LMO3, CDH11, TMEM63B, PLEKHG3, HSBP1L1, IL27RA, ZNF687, C1GALT1, MUC4, ICMT, HSPH1, SLC12A7, SLC16A2, ECHDC3, CDH3, FOXC1, PTPRU, RGCC, RNF213, BDH1, E4F1, CDC42EP3, PARVG, KLF13, MMP23B, ADD2, KCTD12, HSPB1, HMGCR, OBSL1, GAREM2, TUBGCP2, PPM1F, TM2D2, SVIL, FBXW8, LRRC41, CCDC146, NOL8, KDM4A, TMOD2, YBX3, USF2, USP10, FZD5, GRM7, ACADSB, CCDC39, INTS6, SDF2L1, CCDC40, YPEL4, CYP20A1, SLC26A7, LDLRAD3, SLC24A1, ZHX2, MICALL2, UBR5, CNN3, ITPR1, HSDL2, HSPE1, RAB13, FOXO1, ELF1, CIC, RARRES1, MITF, GALNT8, ST6GALNAC5, GFRA1, FBXL7, FRMD1, GDPD1, GFRA3, PRR15L, CAPZA1, NT5E, PRSS8, PPARG, TFDP2, PTPRE, COL12A1, ZNF449, LMCD1, EDC3, ARID1A, MICAL1, SEMA4C, GSTA4, UBE2Q2, FAR2, MAK, FAM120A, MGAT3, GCC1, MAGI2, TGIF1, FBLIM1, ASB14, CREB3L2, SEC16A, DTWD2, AKAP19, TLX1, LARP1B, C1orf122, AGPS, ANAPC15, PTPN13, ESM1, NHS, LHFPL6, GSTT2, KCNC4, ANKRD11, ATP1A4, HGSNAT, GORASP2, DLG5, MTRR, GRAMD1A, TNFRSF12A, PHYKPL, CNOT3, HS3ST1, SREBF1, SLC25A33, RHBDD2, SV2B, EPS8L2, ABCC6, DDX56, CAB39, PSMD1, APPL2, CCDC57, PGS1, IRF4, SYNPR, PTPRZ1, IQCB1, ALDH3B1, MRM2, ESR1, BPGM, ZFP90, FAM91A1, SUN1, APBB3, ZNF696, GDAP2, SURF4, RMND1, NAP1L3, DCUN1D1, ZNF385C, BGN, NBPF3, RNASEH2B, CCL5, ELP2, RFC4, SDR42E1, ZNF79, XRCC5, ZNF83, XRRA1, CLEC11A, BCL2L11, FERMT2, GEMIN8, PPP1R21, SMYD3, SH2D4A, CDC14A, LHFPL3, WWP1, LTBP1, PRKAB1, RALGPS1, HDAC5, CXCL17, FBXL16, RNF167, RPL28, COPG1, MAML3, INHA, PRDM10, SRCIN1, SYNC, ASPH, FCF1, NAV1, KIDINS220, SLK, MAP2K3, HNRNPC, ACLY, NCKAP5, SKP2, GALK1, ERI3, NEK3, ELP1, SPC25, LCLAT1, DLD, EEFSEC, RGMB, SLC44A2, RRBP1, SETD7, TBC1D7, AP5B1, MARCKS, DNAH10, NDUFC1, ARL8A, PCBD2, HDLBP, HMGN1, ARHGEF2, PUS1, KIAA1217, KCTD3, GATA3, ZNF717, ACTG1, COL7A1, SEC23IP, PLAGL2, TMEM134, LST1, SLC9C1, PTMS, KIAA1671, TRPS1, ZNF267, PCK2, CBR4, TUBA3D, MCF2L, DYNLRB1, S100A16, ATP9A, MAP1LC3A, CCNB3, SEC61A2, CDK13, FGFR2, ADM5, HSPA8, NCOR2, RUBCNL, CRISPLD1, NOPCHAP1, FOXK1, RNF40, PHC2, CTPS2, ZBTB38, LANCL1, PTPRN2, ZNF707, ST6GALNAC2, RPRD1A, DNM3, TRIM14, ZNF513, ASTN2, ARPC1A, PPP1R10, MTHFD1, ADGRD2, CCNL2, CSTPP1, GPR155, ZNF800, TTC5, ZDHHC14, SERPINA1, RPRD1B, GABPB1, FCSK, FZD1, ADIRF, TMPO, SYNGR1, ERMP1, ADCY3, ST3GAL2, ZBTB7B, LRP5, LGI4, STAM, CAPN8, UROD, CORO6, HIP1R, RUNX2, SPOPL, GNPTAB, PARP10, ANKRD23, GUCY1A2, RBMS1, GARNL3, FKBP2, SLC25A43, ZNF618, AGO3, DNMT3A, COX10, NABP2, GRB14, RAD9A, ANO1, GCHFR, DDX21, SH3PXD2A, ERBB2, BAG2, TBC1D15, GNPTG, MDGA2, RANBP2, GPR68, EXOC3L1, COCH, PPP4R3B, CAD, ELAVL1, GDI2, CLSTN1, NTRK3, OVOL2, SMG5, ARMC8, MECP2, LMF1, SCD, VWF, ICAM2, MAP4, EPHB1, CHD9, PCF11, LYNX1, PARP8, SCRN3, ARMC9, PLEKHA8, WWC3, PLEKHA7, MED21, DDHD2, STEAP3, TNFAIP2, PDS5B, CAPRIN1, BOD1, DSC3, TNS4, ADK, HNRNPM, THSD7A, SMARCC2, MYADM, MGLL, C2CD2L, GLUL, PKMYT1, SNED1, SMUG1, ZNF234, CYP2R1, PYROXD2, RIDA, VAV3, CNGB3, CAPS2, HVCN1, RRP12, KHDRBS1, RNF135, KCNIP2, GNG5, PPP4R3A, RELCH, FMNL2, TMEM214, HNRNPA2B1, CDK16, FBXL8, BLTP3B, DHDDS, GSTO2, PPARA, SULF2, MDH1, PPP2R5A, CDK5RAP2, ZNF91, WDR13, RBM11, YWHAE, TMEM266, KNSTRN, SHC1, ZEB1, C2orf72, HEXIM2, SLC25A4, LRRFIP1, HOXA3, FEZ2, ZNF678, MFSD2A, PMVK, FLT1, RFTN1, NME6, SCARF2, ELMOD2, FAM222A, TTC19, ATPAF2, ENOX1, KHNYN, BTG3, NIBAN2, ZNF850, FCHO2, MIDN, CDK19, ARHGAP8, BZW2, BACE1, ITPR2, MYO5C, FBXO24, CCDC59, FAM217B, PLPPR4, PLEKHG1, SIN3B, YTHDC1, WDR82, CD160, TMEM244, DTWD1, SREK1, STUM, AIG1, ENPP1, BCR, PLAA, CDC42BPB, HDDC3, PDZRN3, RAB14, FAM234B, POLR3B, TSTD1, ABCA4, ODAD4, FKBP9, EMC4, SCARA5, SANBR, LMX1B, MMP24, MBNL1, DOCK6, NCKAP1L, ARFGEF3, SCIMP, UBXN6, ETS2, SACK1H, VPS51, SAMD12, KLHL24, CCDC170, PLEKHG4B, NDRG3, EPB41L1, PHACTR4, CSAD, CENATAC, SHC4, ZNF418, ZBTB44, WWC1, GPRC5C, TGM4, MFN1, PCED1A, N4BP2L2, FBXW11, FXR1, SEC61A1, PBRM1, RGL4, DYNC2I1, B3GALT6, PRKN, MED25, TMEM209, CTPS1, DPM1, TNRC6A, CEL, MMP14, CA14, ZNF213, NDUFA12, ABI3, CAMK4, PDIA4, CHKA, TUFT1, MROH1, PLCD1, TFAP2B, SRBD1, ANKRD28, IFT57, ALDOA, ZNF420, RAET1E, AAR2, SIK2, TMEM258, UBR3, GCFC2, IGFBP5, CDC42EP1, THEMIS, DDX10, TLCD1, YBX2, TBC1D8, TTLL7, TSPAN16, BRD3, MESP2, UTRN, EXOC5, RADIL, GABRD, CD46, SOCS5, ATXN10, CLPTM1L, LRRC59, PIP, ANP32B, STOML1, AATF, DRC9, VPS26C, OSBP, CAST, NQO1, SGSM1, NR4A1, VSTM2L, PPP1R1B, SAT2, CREBBP, TCF4, ITGB3BP, ZFP1, CARD14, MYO1D, ADAMTS2, RAD51C, SERINC2, PSMG1, ZBTB4, PRR7, TNFRSF18, PIGF, RPL6, ACOT9, ISLR2, SPATA17, ADIPOR2, FMO1, MTX1, PPP2R2A, IL16, CRLS1, POSTN, PHLDA2, IMPDH1, ENSA, ATP2C1, PAPSS2, ANKH, SFT2D3, MED16, NAPA, TRIB2, OXNAD1, ITPRID2, SLMAP, MRPS25, DDX42, EEIG1, MRRF, MOAP1, GMDS, FNDC3B, CTNNA1, CENPN, AXIN1, MED12L, CBX3, HPN, PIN1, PIP5K1C, MOSMO, HINT3, PIGL, PCDH1, CPT1A, GPSM1, LDB2, TBC1D10B, HIRA, RBBP5, RAP1GAP2, SOD2, NADK2, PAWR, ENO4, HOMEZ, KAT7, PTCH1, GUK1, KLHDC2, GCLM, EXOC7, EPN3, SERPINA6, SRRM1, MAPKAPK5, PABIR3, CPNE2, RPAP2, DIPK1B, TBL1XR1, SMIM8, ANO3, PRPF38A, TSPAN6, IFT122, MELTF, RUNX1, ZNF561, TBC1D1, ATXN2L, ELF2, IL3RA, ASAP1, DNAH14, MTERF2, YPEL3, OCIAD1, MATN2, UFC1, FADD, POP1, LYRM4, CNTN4, NR2C2, ZNF334, GLB1, SLC25A38, FZD8, MTA1, SLC25A13, TMEM120B, CCDC9, USP53, CTTNBP2NL, MYO9B, H2AJ, LMNA, DTX4, TNPO1, LRIG1, CTDSPL, BEAN1, SLC35E2B, ZSCAN22, TAGLN2, PRKAR1A, MED27, MRPL39, ZNF12, C1orf105, HUNK, NPLOC4, SOX10, ZNF274, KCTD9, EMP2, TTBK2, FOXP2, LUZP2, LTBP2, TDRD3, DNAAF5, FHL3, HECTD2, CCDC66, HIC1, MRPL28, ISOC2, OGA, E2F5, YWHAH, SLC35A5, RNF225, STC1, RNF44, BRD7, GLRX, DIAPH1, CCDC137, BMPR2, TSEN34, GNB1L, TLL2, KIAA1328, NEDD4L, SBNO1, HMG20A, GPRC5B, CNTRL, EDEM3, MSLN, ABAT, PTCHD1, RABGAP1L, STAMBP, TBC1D14, RIPK1, GRIP2, MS4A1, EIF4G2, NDUFB3, TRMT10B, SLC35G1, PTPN23, AAMP, MPHOSPH8, EGLN3, IFNLR1, HPSE2, CA12, ZNF287, AHCYL1, NOL7, RBBP9, TLR3, SNU13, HAPLN1, CDV3, CUL5, ZNF337, QDPR, KRT86, ZNF195, PDPK1, CTXN1, VDAC2, CPE, TJP2, ABCA12, ABI1, HSPA4L, ADAMTS16, RUBCN, UBQLN2, NAALAD2, C4orf33, SNX29, TMEM63A, DPM3, FOSB, SLC35D4, STK39, ZNF254, SLC19A2, BRD9, ID4, PAXIP1, RPA1, ZNF324B, PXN, RGS10, KDM4B, SPIN3, TADA1, MCRIP1, PPWD1, IPO7, PLXDC1, EEIG2, RANGAP1, ARHGAP15, FKBP4, GRIA4, EZR, RIPOR1, ST8SIA1, LPIN1, CEP120, PRKCA, SYNCRIP, HHIPL1, DNAJC17, PTPRK, ZNF579, CDH23, TSHZ2, ADORA1, DAP3, EML3, PDE3A, FCHSD1, NFKBIZ, GALNT10, SNAP91, ZNF469, MUTYH, ZCCHC2, DDX5, ZC3H4, MLLT1, NUDT4, CHLSN, MPP3, MED1, ZNF703, PTRH2, CLK3, GOLGB1, PPP4C

Column: mmc3.xlsx-Supplemental_Table_3-Unnamed_2
Caption: Supplemental Table S3
Genes (1057): ZNF213, CAPRIN1, DOCK6, FZD5, ATP1B1, RCN2, PPP1R1B, MDH1, TSPAN16, ENO4, RIPOR1, EEIG2, EZR, ARPC1A, KHNYN, PDLIM7, HUNK, RRP12, PIGF, CTXN1, PMVK, IFNLR1, RAP1GAP, CPNE2, NDUFAF2, ZNF579, CCDC59, DYNC2I1, GALK1, CLEC11A, C3orf70, GUK1, DIPK1B, PRICKLE1, CNTRL, DNAJB13, ACACB, PRKAB1, KLHL24, CD46, GGA1, SOBP, MLLT1, UBE2E2, GORASP2, ESM1, FLT1, BRD9, SRCIN1, LYNX1, DLD, SRRM3, NDUFC1, ADCY3, C1GALT1, RNF44, ADAMTS4, CTPS1, INTS6, GNG5, ISOC2, SIK2, PIP5K1C, GDI2, PPP1R2, SLC35A3, GPRC5B, HUWE1, FBXL7, BZW2, CNGB3, RNF135, GPRC5C, IFIT5, HSPA8, ZBTB7B, ZMYM4, NIBAN2, NPLOC4, EGLN3, ITPRID2, RNF213, COX10, KIAA1671, DPM3, BGN, PAAF1, TMEM266, HNRNPC, ATP1A4, ST6GALNAC2, EEF1A2, CDC42EP3, DCUN1D1, GABPB1, TM2D2, ELMOD2, EMP2, FAM217B, QDPR, ITGB5, MUTYH, ARRB2, MED27, PTPRU, RUNX2, ADK, KDM4B, NOPCHAP1, SEMA4C, SEPTIN7, RFC4, LCLAT1, OGT, SRGAP2, HEXIM2, GCC1, ZNF334, CAB39, FKBP4, STAM, SCD, ERMP1, SREK1, GIGYF2, LTBP1, ZNF420, NR2C2, ABAT, DSC3, PACS2, MEIOSIN, EML3, MFN1, CDH3, PPP4C, TNS4, CDC42BPB, NEU3, GFRA1, MRTFB, SLMAP, TUFT1, MED25, ARMC8, BPGM, PTPRT, ZNF418, TLR3, PAX5, FIGNL1, IQCB1, LRRC41, CA12, APBB3, PYROXD2, PPP2R5A, ZSCAN22, ARFGEF3, RILPL1, EEIG1, MMP23B, ATXN2L, GRIA4, MMP24, ERRFI1, ZNF274, GCLM, TNFAIP2, SYNCRIP, PCDH1, FKBP2, CDK13, ZNF703, FOXP2, RPL28, RGS10, YTHDC1, BAG2, N4BP2L2, POC1B, HIC1, LRRC59, NAPA, PLCB3, LDLRAD3, PLCD1, RPS10, SRRM1, ARL8A, SAMD12, TMPO, TRMT10B, PARP8, IQGAP2, TCF4, ZNF234, FMO1, ASB14, LRP5, ANKRD28, ACTG1, SKP2, CRLS1, PDIA4, AKR1B1, TBL1XR1, CHRDL1, GNPTG, USP10, CCNL2, PARVG, SLC35A5, FAR2, GRAMD1A, SEC16A, LPIN1, TESMIN, CREBBP, CAMK4, SEC61A2, IRF4, HAT1, SLC19A2, TRPS1, CSNK1D, ZNF449, RADIL, UROD, CCDC66, MELTF, FXR1, ALOX5, SEC61A1, RUNX1, ECHDC3, MGAT3, AAR2, STOML1, SCMH1, CPT1A, FAM234B, BTBD7, UBN2, ELP1, SBNO1, SDF2L1, SLC16A2, CDC42EP1, CAPN8, PPP4R3B, RANBP2, SFT2D3, MRM2, PLEKHG1, BACE1, ZNF195, HS3ST1, SLC25A13, GCFC2, PPP1R21, CYP2R1, ADIRF, STAC2, PTMS, THEMIS, TUBA3D, FBXL4, SLC9C1, SLC25A38, E4F1, SCARA5, SERPINA1, RAP1GAP2, RABL6, DDHD2, TSPAN11, POLR3B, XNDC1N, GOLGB1, ANKRD1, NCKAP1L, RBBP5, MMP14, RAD51C, MYO1D, WWC3, ANP32B, PAXIP1, NME6, NUDT4, DHDDS, SNRPD3, ZNF12, TMEM244, PPWD1, IL16, TMEM134, CRISPLD1, RELCH, PHYKPL, AKAP9, ATPAF2, CCDC9, CDC14A, RBMS1, CORO6, LUZP2, GABRP, SLC25A43, CREB3L2, PCBD2, DTWD1, RAB25, XRRA1, FBXL16, TJP2, KIAA1328, SH2D4A, HOXA3, SMARCC2, FBXO3, B3GALT6, GALNT10, RPL6, CYTH2, FAM222A, VTCN1, RBM46, RPRD1B, PSMD1, LPGAT1, SMIM8, ZNF717, AP5B1, NTRK3, DPM1, MAP2K1, HECTD2, IPO7, MYO5C, AAMP, PPP1R10, RAD9A, HNRNPA2B1, PCF11, RRBP1, NAP1L3, SPIN3, DNAH14, SULF2, GABRD, CALM1, GPC5, FAM227A, MON2, TDRD3, DTX4, RBBP9, HMGN1, PTPRK, EDEM3, CCDC40, SURF4, PAPSS2, FGFR1, HSPH1, VSTM2L, NDUFB3, GABRR2, NHS, MYO9B, NEDD4L, RFTN1, CSAD, CCDC137, GATA3, SPATA17, MGLL, KLHL22, MRPL39, ACLY, AXIN1, NABP2, PTPRE, ACADSB, PYGO2, BDH1, TMEM63B, FCF1, SLC24A1, ARHGAP8, NUAK1, SV2B, PHACTR3, MROH1, EPN3, EIF4G2, COPG1, TMEM120B, MPHOSPH8, MAGI2, SMG5, EXOC5, CAST, CANX, ZNF850, MTERF2, LGI4, SLC10A3, SGSM1, ZNF79, KIDINS220, PTCH1, AATF, EPB41L1, MOSMO, FCHO2, OCIAD1, ZNF469, HSPA1B, YWHAE, MRPS7, PHACTR4, CEBPG, ZC3H4, SHC4, PUS1, NDUFA12, KCNIP2, FGFR2, FHL3, ARHGEF2, RUBCNL, PGS1, C4orf33, ASTN2, DDX56, TRAF1, TBC1D15, HAPLN1, TFAP2B, PRIM2, CNTN4, ZBTB45, KAT7, TBC1D2, PHLDA2, FBXW8, CLSTN1, FZD1, PES1, SRBD1, APPL2, RPAP2, TBC1D14, LTBP2, EPHB1, KCNAB1, SHC1, PKP4, MAP3K20, TTLL7, MLPH, PHACTR1, CAD, SLC26A7, BMPR1B, ADGRD2, FZD6, MAK, S100A16, WWC1, CEL, ID4, CEP250, CCDC85C, YWHAH, PARP10, BRD3, DNM1, BCL2L2, DRC9, ST3GAL2, XRCC5, HNRNPM, TLCD1, MTX1, DAP3, HGSNAT, FMNL2, BCL2L11, RAET1E, ZKSCAN7, SNAP91, CBR4, MRRF, CLK3, APBB1, TSEN34, BCR, SUN1, HINT3, KCTD9, MAML3, AFF1, PLEKHG4B, PTPRZ1, NT5E, SULF1, PCK2, WDR13, VASH1, ZNF678, VDAC2, KHDRBS1, RARRES1, ADORA1, RPP30, PPARG, PLAGL2, MPHOSPH9, ZFP1, ADAM22, ICAM2, PIP, DGKI, TUBGCP2, PIN1, FNDC3B, ARPC5L, AP2A2, ATP9A, FZD8, CARD14, TSPAN6, LMNA, DDX21, CXCL17, ERBB2, GLUL, UBAP2L, PPP4R3A, ADAMTSL4, GSTA4, CLDN11, MATN2, TNRC6A, TGIF1, BEAN1, VAV3, RNF40, SMYD3, ZDHHC14, HSBP1L1, CTTNBP2NL, RIPK1, NADK2, MICALL2, KCNJ3, TRMT6, EDC3, PDS5B, SLC44A2, SREBF1, COCH, CENATAC, VRK1, ZNF696, SVIL, KCTD3, ZNF800, ZBTB4, DAAM2, ADAMTS16, FAM91A1, HPSE2, ZEB1, NAV1, SCIMP, ST6GALNAC5, KCNC4, ODAD4, RPRD1A, TMEM258, DYNLRB1, ASPH, SEC23IP, MSLN, CBX3, DNAAF5, PRR7, PCNX4, PCED1A, CAPZA1, PIGL, GPR68, SLC60A2, PHC2, IL32, DDX42, SYNC, AGO3, SMUG1, ANKRD23, SCARF2, ALDOA, FCHSD1, AIG1, PLEKHA8, CEMIP2, IDUA, TAGLN2, ZNF267, HDGFL3, GALE, NEK3, CTPS2, CAPS2, YBX3, KLF13, C1orf122, UCK2, OBSL1, HMG20A, RMND1, SLC35G1, CIC, ARMC9, MCMBP, CCDC146, TRIM38, CNOT3, MIDN, EXOC7, ARFIP2, GUCY1A2, PAWR, KIAA1217, UBR3, JMJD6, FBXO24, RALGPS1, TP53I3, COL12A1, GAREM2, VPS26C, ZNF254, MRPS25, UBE2Q2, TMEM209, HVCN1, CDK19, RNF225, CDV3, TSHZ2, BRD7, MCF2L, SPC25, GLRX, SUN2, SLC35D4, FBLN7, GDPD1, SYNGR1, STEAP3, KDM4A, PRKAR1A, ZNF337, GRM7, CNN3, MED16, NDRG3, FKBP9, RO60, MESP2, MARCKS, EPS8L2, NCOR2, PSMG4, ESR1, SIRT5, ALDH3B1, C2orf72, RAB14, ELF1, RNASEH2B, SOCS5, SNX29, RCOR3, TNFRSF18, MED21, ANO1, RNF144B, PLEKHG3, PLPPR4, CHD9, ADM5, GALNT8, OXNAD1, UBR5, OVOL2, UFC1, SHANK2, ETS2, TBC1D8, CEP120, YBX2, MTRR, FLAD1, HSDL2, ENSA, FOXC1, MBNL1, DHRSX, DDX5, INPP5K, ABCA4, ITPR1, CYP20A1, UTRN, POSTN, SAT2, YPEL3, TBC1D10B, DZIP1, ITGB3BP, PSMG1, SH3PXD2A, TADA1, CDK16, SCRN3, RIDA, SNED1, RAD51B, PRDM10, GARNL3, PHF8, LHFPL3, VPS51, FOXO1, HSPA4L, RABEP1, HAAO, SANBR, FOSB, ADIPOR2, FKBP10, SYNPR, BLTP3B, LANCL1, GSTT2, WWP1, NOXA1, USF2, SNU13, ZNF91, NAALAD2, ATP2C1, EPRS1, ANKRD11, LST1, PIN4, SGCD, CDC34, ZNF707, COL7A1, GLB1, SDSL, OPRD1, SLC25A33, KLHDC2, GEMIN8, CTNNA1, PKMYT1, CD160, CCL5, AP1S1, GFRA3, STRN, HPN, MITF, TLX1, ARHGAP15, MYADM, FAF1, RAB13, CSTPP1, ERI3, MCRIP1, KCTD12, ZFP82, RACK1, TNPO1, CEP55, ABI3, TERF1, ZNF324B, RASL12, MDGA2, CHLSN, FADD, CXCL16, ZNF687, FHL2, ITPR2, DIAPH1, GRB14, CTNNB1, DTWD2, PTPN13, USP53, INHA, MTHFD1, VWF, MFSD2A, POP1, CEP76, GNB1L, RAD23B, LMX1B, ELAVL1, CCZ1B, RANGAP1, CDH11, DLG5, MAP1LC3A, FERMT2, TRIM14, MOAP1, CLPTM1L, TMEM214, TSTD1, TMED7-TICAM2, ASAP1, FCSK, PTRH2, TTC19, ARHGAP32, ADAMTS2, PRPF38A, TLL2, GRIP2, SETD7, RGMB, SACK1H, KDM1A, BMPR2, ZNF385C, PDPK1, KRT86, HDLBP, CENPN, TRIB2, PDE3A, CHKA, GNPTAB, PRKN, GPR155, SOX10, ZCCHC2, SERINC2, TNK2, PPM1F, GCHFR, TTBK2, SDR42E1, ANAPC15, PABIR3, ST8SIA1, CSNK1E, NR4A1, SPCS2, NAF1, ZNF561, ZNF513, HIP1R, IL27RA, MRPL28, DNAJC17, ARID1A, FBXL8, PPP2R2A, OSBPL8, LMCD1, ZNF287, SUZ12, E2F5, BTG3, PTPN23, NCKAP5, IMPDH1, LRRFIP1, HDAC5, CDH23, NFKBIZ, FZD10, KNSTRN, ENPP1, SYT1, ABCA12, PXN, NHERF1, GMDS, NOL8, FEZ2, PRR15L, CUL5, C2CD2L, ICMT, IL3RA, EMC4, CTDSPL, MICAL1, PLEKHA7, PTPRN2, RGL4, RUBCN, HSPE1, CPE, STC1, MTA1, DNAH10, PIDD1, TFDP2, PRKCA, TCHP, MPP3, ELP2, ZBTB38, RNFT2, ZBTB44, WDR82, AGPS, YPEL4, CKAP2L, RIC8B, NQO2, MECP2, ENOX1, LMF1, RABGAP1L, FAM120A, STUM, TMEM63A, RNF167, HSPB1, OSBP, LMO3, STK39, SLC35E2B, SENP5, TGM4, LRIG1, SLK, ZHX2, IFT122, DNM3, PTPRF, CA14, ZFP90, EEFSEC, TNFRSF12A, ELF2, PTCHD1, ADD2, ABI1, LARP1B, AKAP19, NKIRAS1, LDB2, UBXN6, NQO1, MAPKAPK5, SLC25A4, HIRA, CNTROB, IGFBP5, HDGF, DNMT3A, SPOPL, PPP3CA, SLC12A7, MS4A1, WWTR1, ISLR2, UBQLN2, TTC5, SEPTIN5, FBXW11, DDX10, MAP4, STAMBP, RGCC, MINDY2, HDDC3, SHISA3, OGA, PBRM1, H2AJ, URI1, FRMD1, C1orf105, AHCYL1, THOP1, RHBDD2, ACOT9, LYRM4, SLC35F3, CCNB3, MED12L, EPS15, FOXK1, PRRX1, RBM11, MUC4, CCDC57, PPARA, CAP1, KIF26B, PLAA, CCDC170, WDR59, ATXN10, IFT57, PRSS8, NOL7, THSD7A, TMOD2, ABCC6, PDZRN3, ZNF83, GSTO2, FBLIM1, RPA1, ANO3, CDK5RAP2, SIN3B, HHIPL1, TBC1D1, MED1, GPSM1, ADO, EXOC3L1, ANKH, PLXDC1, PLEKHA6, MAP2K3, ZNF618, HMGCR, GDAP2, BOD1, SERPINA6, LHFPL6, COMMD6, TNRC18, NBPF3
